Paper: PMC11625322
Gene lists read by software from the paper's tables and supplementary files (Rummagene). Names were converted to human gene symbols, whatever the organism studied; row order is not kept.

Column: mmc4.xlsx-Foglio_1-Unnamed_4; mmc4.xlsx-Foglio_1-Unnamed_5
Genes (1253): NCAPD3, ANKHD1-EIF4EBP3, ATP5F1D, SOCS6, ZNF148, KCNQ1, POLR2D, ZNF273, VPS26A, ITGB3BP, CALHM6, STXBP6, RSRC1, NSUN5, PCGF2, IQCJ-SCHIP1, SAP25, ZNF100, POLR1G, MKKS, CHST11, PCDHGA10, PALLD, HCFC2, TCP11L1, FBN1, GSN, RIOX2, RPL28, DCAF6, PTPMT1, PLSCR1, AKAP19, UBE2B, TSNAX, KIFC1, CYB5A, SYNJ1, C11orf68, SERP1, ZNF219, UTP25, IFRD1, ZHX1-C8orf76, SET, ANKRD37, SKP1, DENND4C, PSMD9, TSPAN12, APC, ZNF17, AMIGO2, HSPB6, AQP1, PPP1R13B, SNX13, CYP4X1, FHIP2A, UHMK1, COL8A2, TPRKB, SLC25A46, CHN2, SPATA9, LNX2, SMARCD2, TPBG, SRI, ARHGAP42, TMA16, C9orf72, ZNF652, TRMO, ZSCAN30, PPM1A, LILRA5, THBS4, MZT2A, EEF1A1, BORCS7, S100A10, HSF2, CARM1, TFEC, H4C14, SERPINA3, DUSP8, LTO1, ANKRD36B, KCTD13, PDE4D, NKAPD1, PRMT3, CCDC88B, BRD3OS, LYSMD1, PDGFA, HEXIM2, ARMCX5, B4GALT6, C18orf32, NACC1, SLCO4A1, PPP1R14B, TMEM250, FNBP1L, OSTM1, LMO7, OSBPL1A, SNURF, RFK, ERGIC1, AASDHPPT, FOSB, PLK1, NUCKS1, C1D, ATF1, C19orf53, SLC18A2, PYGO1, COMTD1, TENM3, PCDHB15, RPL36, CDC27, TTC28, MGA, ZNF75D, BCL2L2-PABPN1, PDGFRL, BMF, ERI1, HRH2, RPL3, MNMIP1, TRMT5, FCN2, SPART, MRPS12, NUDT12, EID1, PRSS23, BTAF1, SH3D19, GABPB1, LRRC37A3, IBA57, TSSC4, SPRY4, TIMP2, DYNC2H1, EPS8, SLC45A4, SLC25A26, SNX3, LAMTOR3, FAM47E, TBCA, TTI1, USP24, KIAA1143, ZC4H2, BDP1, CEP126, PI4K2B, MAGOHB, TEAD1, TMOD1, RGPD8, PPID, ZNF623, WDR89, RNF11, ARL5A, PPP3R1, MAF, RAB43, WDR33, DEDD2, RFC5, LYSMD4, MDFIC, HMCN1, ALG10, VMA22, MRPS27, ALKBH7, MRPL34, DSTN, SRGAP2B, ITM2B, EIF3J, HMGB1, UBR3, ZNF112, C19orf44, MISFA, PSMD12, GPRASP2, CTBS, CNOT11, SLC44A1, EPB41L4A, TLCD3A, RAB9A, ERLIN1, MSS51, RDH11, TYMS, IFI35, DDAH1, C5, TMEM240, MSANTD4, TMEM209, PPP1R13L, KNTC1, TVP23C, MYO5C, FEM1B, PDE8B, NPRL3, NNT, WNT2B, AFF2, FASTKD3, C6, PSPC1, TEX10, RPL37A, SETD6, RNPS1, STK39, RBP4, LMBRD1, TMEM267, NFYA, ZNF57, RPRD2, ARSG, GPATCH8, XXYLT1, SRFBP1, PEG10, TXNRD1, SLC10A3, GOLGA8Q, NDUFC2, DCUN1D1, RPL22, RB1CC1, ITM2A, MRPL23, FCGR3A, ZNF768, SHISA5, BIRC3, PLEKHA5, PTPRQ, KDM6B, AGK, TRIM14, COX20, DIAPH2, SOCS4, ZNF460, ST13, COL12A1, CPA1, GCC1, CD37, ZNF135, PRRC1, TCEAL9, TOPORS, JUND, ORMDL2, SFR1, COPZ2, PENK, CCDC122, SCOC, LUM, BBIP1, CALML4, TYW1B, UBALD2, GLRB, CCL18, CHSY1, BIRC2, CARD16, ABHD12, NAF1, TANC2, MTCL2, EBF1, NPIPA7, CCDC18, ESRRA, THYN1, TFPI2, ZFP14, NUDT21, VPS13B, ZNF221, CEP162, PIP4P2, BORCS8-MEF2B, UBA52, NRDE2, ZFAND3, MYNN, EIF3CL, ZDHHC2, IKZF2, USP34, RDH14, RBM18, ADPRM, HPS3, TMEM102, NCOA7, SNAPC5, CLEC1A, ZNF736, BRI3, ZBTB1, FRA10AC1, ATP5MF, CMYA5, TUBE1, MED29, PCDHB2, ZNF41, CLOCK, CENPW, NECAB1, GNG2, NRG2, AASS, MAPK1IP1L, CLPX, MED21, CCL14, PCDHGB5, EIF1AX, ATG14, BMP4, TYW5, ANXA4, CFP, LRRC37A, TSPAN2, MRPL36, ZNF132, HSPA4, NUCLEOLIN, PPP1R2, SPAG1, DUSP7, PCDHGB6, PALS2, FAM177A1, NPIPB12, PUF60, PPP1R10, MED4, ADGRL4, WDR31, CDK2AP1, PQBP1, SNRNP27, TARBP1, CHRFAM7A, NKRF, RB1, ABHD14A, OTUD4, COL1A2, TUG1, LAMA2, IER2, UQCRC1, MFSD11, H3C6, USP22, YEATS4, CMTM7, IGSF10, SRGAP1, C1QTNF7, RPL18, DAZAP2, REEP3, IGFBP2, NBPF10, DNAJC17, BATF3, SAMD9, FAM222B, TMEM69, ARMC1, JUN, TOMM40, UBE2S, MT1G, OTUB1, KCTD2, SLC2A5, GZMB, MSH6, CDKN2A, ELMOD2, HOXC9, GALNT1, TCEAL1, MMAB, TESK2, AFG1L, NOTCH3, TRMT1L, FAS, TEAD4, TAF15, MRPL30, CEBPG, PGA4, RCN2, ABCB9, EEPD1, EIF1, ECHDC1, VDAC1, MCM8, CENPO, TMED7, TIFA, PLEKHF2, RCAN2, ARHGAP28, CENPU, MAP2K3, NUDT13, CLEC4G, TENT4B, PFDN4, POLR2L, MTX3, RPL32, NDUFAF4, AFG2A, TNNI3K, DORIP1, CNTFR, LYSMD3, HIC1, LAMA3, CAPNS1, SYTL4, TYW1, ABCA9, RPS9, POMK, ZBTB18, MAP7, BCAS2, MED7, MTPN, AKTIP, BID, ZNF326, RAC1, LRRC8A, NEDD1, NUP54, FGF7, ROM1, ZNF598, UBE2E3, TFPI, PTPN13, ZNF141, USP53, C1GALT1, PLA2G4B, HIVEP1, IL17D, UQCC6, ZNF814, SNX29, VPS29, PCNP, ANKRD23, VAPB, CFL2, FAM161B, TWSG1, CYP2R1, RGS10, LFNG, ZNF684, IPPK, ABHD17C, TRAF6, TGFBRAP1, CTNS, B4GALT2, EIF4E, GAPDH, FREM1, TOB1, JMY, LAMP2, ELMOD3, FAM124B, ARHGAP30, SPAST, ARF5, RAB27A, RCHY1, BOD1L1, SIX1, LAMTOR5, VWA8, ZNF738, STK17A, IRF2BP2, MOCS1, SNRNP48, THUMPD2, ARF4, NOAZFP, PPM1B, COQ6, SELENOT, RPA3, SCYL3, UBE2G1, RPL38, HSD17B1, GDPD3, BRD4, HOXD8, BCL2L12, ASB6, ANG, TMEM170A, CMBL, ACADM, PSMC3, RNF180, GLP2R, DLAT, SMPD4, SUV39H2, CNNM2, C3AR1, NDUFA5, LDHA, XBP1, ANKRD46, RPL13, TXNDC9, NUPR1, UTP11, PGM2, UBE2K, ITPRID2, PEMT, AGT, PLA2G12A, ZFP1, FBXO25, AFF3, TSLIG2, TRMT10C, SEC24B, AGBL3, NAA80, IFIT5, SHISA4, SDCBP, POLR3H, RPL29, PAQR3, CCDC127, ZFAND5, ELOB, MMEL1, KTN1, NEMP1, TMEM106B, ARMH4, ZNF658, AMPH, COMMD2, TTI2, EGLN1, ZNF549, PDXDC1, HADHA, RAP2A, DIMT1, PPP2CB, SLC12A2, DICER1, TBX2, SRSF6, PMEPA1, IL34, COL6A6, CD63, C6orf62, ZBTB34, LONRF3, GCOM1, ATP8A1, PGRMC2, MRPL42, FIRRM, MRPL19, GULP1, LANCL1, ATP1A1, GOLIM4, TIPIN, RBM12, EPB41L5, PINK1, TWF1, FFAR2, CRIPT, PRCD, C12orf75, RRAS2, CLMB, KIAA2013, FGF2, SCAMP1, HOXD3, FAM174C, PCDHB14, MYCBP2, C10orf88, VPS28, MLYCD, GTPBP1, EMG1, CTF1, TCF7L1, GPCPD1, ABCE1, JCHAIN, RHOQ, PKN1, EIF5A2, RRP15, INTS2, SPX, CD151, GOLGA8M, RPS7, RFX7, RPL34, NPIPB3, SPATA13, CD200, FHL3, TTC5, RAPGEF1, DLEC1, CNOT4, FZD6, SBNO1, RNF214, NAPB, CDS2, DVL3, SLC12A6, RAP2C, ENOX1, SLC6A16, TCHP, TACO1, TMEM263, FPGT-TNNI3K, DCLK1, KIF26A, IQCK, UTRN, TP53RK, NOL12, TMED2, VOPP1, PIGK, FOCAD, TSPAN31, TNNC2, CAMKMT, ZBED8, SMAD1, TMEM107, MAML2, PXDC1, CISD3, IGFBP3, PCSK7, TM6SF1, SPCS2, YAF2, INO80D, LIPA, ASDURF, PLLP, EVI2B, CDC73, EIF2A, TFAM, H2BC5, MRPL24, NEK6, KLF11, BCL10, SLC19A1, TEAD3, STX1B, BANK1, THRA, NBAS, TMEM168, FAM156A, IDO1, SUZ12, MYL12B, CNTN3, CTBP2, SIRT2, IL18, PLAC8, LIG4, TRO, SERHL2, CDYL, CHRAC1, AADAC, BCL7A, PNRC1, PURA, FILIP1L, SLC35E4, CAAP1, UGDH, ABI2, NUDT6, UBXN6, MRNIP, FAR2, SOBP, PABIR2, ARFIP1, ZC2HC1A, KIF16B, NHSL2, MAPT, PCGF5, EDA, UCHL5, KDM7A, EXOSC3, PCDHGC3, IL18R1, HOXA3, PFDN6, PCDHGA12, PRXL2A, ATL1, HNRNPDL, AHCTF1, TBC1D19, RRAGB, SUGCT, GJA1, SLC27A5, YOD1, PCDHGA11, C1QA, NOP16, LTB4R2, TTC3, SNRPC, RNF150, PELO, CAPG, RPS28, GOLGA8R, KCNMB3, IL33, LYPLA1, NRSN2, TMEM71, UPRT, ZNF573, CIBAR1, ZNF235, OPN3, KLHDC1, PGGT1B, SUCLA2, CBY1, SLC25A35, NUP88, NEMF, ZFPM2, VPS37A, SCYL2, MED31, CPSF6, ATP7A, NIBAN2, PRXL2C, ERI3, WDHD1, NOPCHAP1, CLK1, AK3, ANO6, SLC4A4, MMD, UBE2E1, CDK11B, MTRFR, MRO, PTPRA, HSPA8, GATB, CAV2, PIGF, NLGN1, RNF2, XRCC4, RAB10, HCCS, EME2, UBE3D, TRIM13, LITAF, TCEA1, CCN5, GRAMD4, TFIP11, ITPRIPL2, SSC5D, RASA1, C1QTNF6, TBC1D3L, SDAD1, BLOC1S2, LIN7A, MPI, SERPING1, EPB42, F8, ZFP69, RNASET2, PRKG1, HHAT, FAT4, PLCE1, MS4A14, H4C8, MASTL, DNAJC15, CADPS2, BRD7, TGIF2, CRLF1, C4orf46, PYCR2, FLT3LG, INTS7, PSMD8, NAIP, HMGN5, NPIPB13, HIGD1A, FGD6, HELZ, HOXA9, DCLRE1A, SRP68, RPL19, FAM20C, AHSA1, YIPF5, N4BP2, PTPN12, C11orf52, TTF1, CDCA4, DIS3, RETREG1, JAZF1, SMARCE1, ATRX, ACTN1, C1QTNF5, IHO1, PCDHGA6, EMCN, DMAC2L, POLR2M, NPAT, CCDC14, TTC33, SNRPD3, GLRX2, PHF14, CD6, C11orf58, LIN9, CHADL, GJC1, ATP6V1C2, STUB1, MARCHF5, RTN4IP1, PLAAT4, ADH1A, ALDH6A1, AMN1, ZKSCAN3, GAB2, MAP2, SLC43A1, CYREN, IMPA1, PTPN22, BOLA2B, BAG4, REV3L, RPS23, ELL3, ITGA9, ZNF20, AGA, KANTR, OXNAD1, POLDIP2, CHMP2A, TAF7, GPAT2, MAP2K6, KCND2, NBPF19, TMEM79, ZNF717, FCHO2, ZNF624, WDR25, NKIRAS1, ZNF630, ETFBKMT, KLHL28, HNRNPUL2, AEBP2, MED28, AAK1, PTP4A1, SEC62, RCAN1, DGCR6, RIF1, TBC1D31, TIMM17A, SPP1, ZNF407, MAP3K12, CCDC85C, RHOBTB2, IL17RA, CRYBG3, LOXL3, PMM2, GOLGB1, YDJC, MKRN2, BTRC, QPCT, SVIP, PDXP, TMEM126B, LBR, TBX15, ENTPD5, P3H3, SCML1, ZNF484, RPL23, NHS, SLC6A6, ELOVL7, MMACHC, CDKN2B, IBTK, RPF2, SMIM14, SMIM15, IL18BP, ID2, CAP2, FAIM, UQCC3, USF3, CD68, ANKRD28, ZNF449, FBXO34, MEST, ATP5MJ, WIPI1, HARBI1, MAP3K2, GLCCI1, RNF138, RNF24, DYRK2, ANKRD16, MACROH2A2, SRCAP, IER3IP1, SARM1, PRKAA1, DTD1, AOX1, RAB8B, RBM7, FARP1, ATG10, C1QTNF3, TATDN1, TIGAR, PPP1CB, CCNG2, DOP1A, LHFPL2, MTMR10, MGST1, ZNF518A, SLC43A3, RBM45, SVBP, CYCS, YPEL5, ZRANB2, TRHDE, CCND2, CENPH, PARP14, SELENOP, ST20-MTHFS, ZNF800, DMXL2, COX6C, PPIL6, FAM219A, TMSB4X, FGF11, SYN2, SNX10, ARGLU1, PCDHGA4, RLIG1, PLEKHM3, AHNAK2, PET100, C8orf34, ZFHX4, RPL37, SMIM13, WDR86, PCDHGB7, IMP3, HIC2, DLD, PITHD1, CUBN, GPR155, SNRPD1, HILPDA, STIMATE-MUSTN1, ZFAND6, HIF1AN, TBC1D15, C3orf38, HYAL3, CMC1, USP1, CDA, STT3B, CPE, TKFC, BRD10, TBC1D8B, NACC2, CNIH1, MEA1, TFPT, C5orf15, OSGIN2, ZBTB25, ZBTB46, RPS27L, TRNT1, HIPK1, TECR, LTBP1, HPRT1, WRN, NTHL1, SETX, GNRH1, RASA4B, COL5A1, STARD5, NBPF9, NPDC1, PARP15, RCCD1, U2AF1, GLMN, MARCHF7, PRKDC, PRPF39, PSMA2, ZNF609, DNAJB4, TAF3, MUC1, FBL, GPN1, BCDIN3D, CDC42EP5, BORCS5, C5orf63, ALDH5A1, JMJD8, LYVE1, LACTB2, LRRC75A, EEF1AKMT1, PCDHGA9, MDN1, PRICKLE4, NFXL1, TCEANC, CCM2, IL6, OGN, ESYT2, OR51E1, LARP1, PRKACA, SMNDC1, MS4A2, TST, LRFN3, TNRC6C, TMEM123, ATG7, HSD17B12, RAB2A, MMP17, FCN3, MRPS28, CENPV, FBXW8, HEMK2, C21orf91, PSMG4, MANSC1, PIAS2, FTCDNL1, TAGLN, GZF1, ZMYND12, DNAH1, TIGD6, PRELID3B, LSP1, TMEM8B, COL1A1, WWP1, HBA1, TNFAIP8, YWHAQ, RMND1, NIPAL2, ZNF525, PEX10, CTSO, ARID2, GGACT, NECTIN3, AASDH, HACL2, EIF5B, DNAJC19, VMO1, SEC23A, BTBD8, RPE, SUSD3, TRAM1, SUB1, PGA3, CBLN1, CEP295, GUCY1B1, TMEM184C, CALM2, H2AC6, CUL1, ZNF428, ENG, ZNF540, DDAH2, GCLM, VAMP4, LZTFL1, TEX264, SLC46A1, RALGAPA2, CELF6, MED16, FKBP7, CCL24, CBLL1, TIPRL, CRIP1, NBL1, DBP, CLDND2, RNASE4, SP4, CBFA2T2, TMEM178A, NRGN, DOK5, ILK, APP
